Paper: PMC13627658
Gene lists read by software from the paper's tables and supplementary files (Rummagene). Names were converted to human gene symbols, whatever the organism studied; row order is not kept.

Column: 42003_2026_11023_MOESM4_ESM.xlsx-Figure_3_data-Fibroblasts_in_vivo_markers_TPMs
Genes (16): VEGFD, SFRP2, FLT3, FCN2, PMP2, S100B, CLEC1B, IGSF11, MYOC, LGI4, KRT19, SOX10, SPINK1, MPZ, GFRA3, FCN3

Column: 42003_2026_11023_MOESM4_ESM.xlsx-Figure_4_data-Schwann_cell_in_vitro_markers_in_TPMs
Genes (40): ITGB8, NRCAM, CADM1, PCDH1, CADM4, FOXD3, NGFR, CDH11, ACTA2, UGT8, NES, MBP, PCDH10, FN1, PMP22, GAL3ST1, NCAM2, PMP2, NCAM1, EGR2, FABP7, SOX2, CDH19, CDH13, S100B, MPZ, MAL, ERBB3, PCDH18, CNP, L1CAM, POU3F2, SOX10, ERBB2, PAX3, PCDH7, PLP1, TFAP2A, THY1, ITGA6

Column: 42003_2026_11023_MOESM4_ESM.xlsx-F5A_SC_types_Zhang_et_al_2021-Unnamed_1
Genes (80): MBP, PMP22, PLVAP, EMCN, SECISBP2L, COL5A3, GADD45G, FXYD1, TUBB4B, GLDN, TIMP3, CDH5, TUBB3, CD59, CENPE, UBE2C, FLT1, TUBA1B, CENPW, SMC2, MAG, GPIHBP1, CD320, PRPH, TPX2, HTRA1, KDR, PRX, TOP2A, EDNRB, TM4SF1, CADM3, ID4, SEC11C, CDC20, CLDN5, NDRG2, FABP4, MRAP, APOLD1, CAV1, CLDN19, STMN1, SCN7A, BIRC5, PLEC, CDKN3, IGFBP7, EMID1, TMEM176A, CST3, CEBPD, SVIP, RGCC, CENPF, NUSAP1, EPAS1, BCAS1, S100A3, MPZ, CDK1, PRC1, KLF13, LGALS3, RND3, CDCA8, UGT8, TMEM176B, RAMP2, CUEDC2, TMOD2, MKI67, ADGRF5, SMC4, ITM2B, STMN2, TINAGL1, CSRP2, HMGB2, ATF3

Column: 42003_2026_11023_MOESM4_ESM.xlsx-F5B_SC_types_Gerber_et_al_2021-Unnamed_1
Genes (119): FCGR2B, SERPINE2, HTRA1, PCLAF, MCAM, CDC20, RAB4A, ALDOC, CLU, LGALS3, CDCA3, GBP3, GRIA2, CADM2, ALDH1A1, C4B, MATN4, NCMAP, ITIH5, ACSBG1, RXRG, PBK, MPZ, KIF22, SCN7A, NTM, CENPA, AURKB, NRN1, BIRC5, MRPS6, CDCA8, SERPING1, MFSD2A, CSRP2, THBS2, ENTPD2, LPCAT1, CENPF, CDK1, CCND2, SFTPB, MME, GPNMB, NIPAL1, C3, FXYD1, MKI67, LRP4, SPC25, IRF1, FA2H, HDAC4, ASAP1, SPARCL1, MRGPRF, ADAM19, SMIM5, F3, EPHA5, GFRA3, STBD1, OAF, ID3, ABCG1, MT3, SLC36A2, DAB1, KCNK1, TOP2A, PMP22, RASL12, HMGA2, G0S2, KCNJ10, SNCG, POSTN, FAM178B, SEMA5A, CCNB1, DAB2, MFAP2, FXYD6, ITGB3, ISLR, RBP1, SRD5A1, GSN, GSDME, EZR, SPC24, EPHX2, SPP1, BZW2, GALNT6, UBE2C, CCND1, EGR3, IGFBP7, CENPE, CCNB2, DRP2, NAV2, PIMREG, PACSIN1, CDKN1C, PLLP, ALCAM, CLDN11, EDNRB, ATF3, CLDN1, ANGPTL2, MEST, MFAP5, CXCL1, EMID1, ECSCR, SEMA5B

Column: 42003_2026_11023_MOESM4_ESM.xlsx-F5C_Celltypes_Zhang_at_al_2021-Unnamed_1
Genes (170): EDNRB, DBI, ABCC9, DAG1, MFAP5, ABHD4, GSTM1, TST, TPM2, S100B, VTN, TUBB3, CAV1, S100A8, NAPSA, HIGD1B, SOX2, IL1B, MYLK, ACE2, OLFM4, FCER1G, TUBB2A, STMN2, GADD45G, SFRP5, KDR, RND3, DCN, CALCA, FGF13, ANXA1, GPC3, FABP4, C1QB, PTN, MYL9, PLAGL1, YWHAH, MGST1, PDGFRB, CD163, COL8A1, IGFBP5, MMD2, FKBP1B, TM4SF1, FLT1, AIF1, LCN2, CD74, SLPI, GNG3, COL6A2, GJC1, CALD1, MBP, PPP1R14A, PRDX5, TAC1, HP, EPAS1, C1QC, CTSZ, BGN, FN1, SNCG, SRGN, COL5A3, ADGRF5, RGS16, LAPTM5, SPARCL1, GAS2L3, KCNJ8, ITM2B, VIM, PRPH, BASP1, OGN, CNP, TAGLN, FABP7, HOPX, CAMP, IFI30, COL1A1, FBLN2, MAL, ELN, S100A9, NDRG2, COL3A1, MLLT11, C1QA, STMN3, APOLD1, MYH11, PHGDH, LUM, TSPO, IGFBP2, GPIHBP1, ALDOC, MMP8, CLDN5, UCHL1, CD320, RGCC, PLEKHB1, PLVAP, RGS5, ACTG2, LYVE1, MUSTN1, FILIP1L, MRC1, IGFBP3, IL1R2, RRAD, MFGE8, TPM1, HMOX1, CCDC80, TINAGL1, ACTA2, IGFBP6, FBLN5, APOE, TF, FSTL1, GAP43, CDH5, TIMP4, MAP1B, MPZ, COXFA4L2, APOD, DLK1, PCOLCE, G0S2, RTN1, TNC, LOX, TYROBP, RAMP2, CXCL1, MGP, IGF2, HTRA1, PF4, FABP5, STEAP4, PMP2, CCL3, CRYAB, ALOX5AP, PMP22, IGFBP7, NRN1, PLTP, EMCN, PLEKHA4, CXCL2, DES, ATF3, PGLYRP1, NEFL, COX4I2, ACOT1

Column: 42003_2026_11023_MOESM4_ESM.xlsx-F5D_Celltype_Gerber_et_al_2021-Unnamed_1
Genes (132): SMOC2, COX4I2, IGF1, CEBPD, THBD, LAMA4, DCN, FOXS1, MYL9, TGFBI, TPM2, CTHRC1, MEOX1, CXCL2, FBN2, CD93, SERPINF1, COL11A1, CD36, MYLK, KCNJ8, COL26A1, LUM, CXCL1, CTSS, IGFBP5, CCL4, CCL3, MFAP5, BACE2, CSPG4, IFITM1, HMOX1, ENG, C1QB, C1QA, COL1A2, RGCC, ITM2A, LAMA2, C1QC, LGMN, PDGFRB, TAGLN, ACTA2, ESAM, CLDN5, AQP1, FABP4, IGFBP6, FCER1G, LAMC1, COL8A1, PLAC8, HTRA3, HIGD1B, CD74, CLDN1, COXFA4L2, OLFML3, CORO1A, ECSCR, SFRP4, PECAM1, MUSTN1, LAPTM5, PF4, ERRFI1, SFRP2, TYROBP, RFLNB, COL14A1, HSPG2, TM4SF1, ASPN, PTP4A3, POSTN, AEBP1, S100A10, IGFBP3, PI16, CD52, COL5A1, TINAGL1, SERPING1, COL5A2, AGTR2, PPP1R14A, COL1A1, RGS5, TREM2, PKDCC, CLEC3B, VTN, WFDC1, TSPAN13, CDH5, ELN, CRABP2, EGFL7, APOD, THBS4, TMSB4X, CSF1R, CAV1, APOE, MFAP4, PLAT, GAS1, EMCN, HHIP, MEOX2, DPT, MDK, COL6A3, CAVIN2, GSN, COL9A2, KLF5, ADAMTS2, SFRP5, LAMB1, LPL, CCL11, RASGRP2, GNG11, GPIHBP1, CALD1, NBL1, COL3A1, DLK1, PHLDA1
